Source: Rummagene, which extracts columns of genes from supplementary tables. Genes are given as human symbols even where the study used another organism, and not in the table's order.

Genes (55): ABO, ADAMTSL1, ADRA1A, AJAP1, AKAP6, AP2A1, AUTS2, C1D, C2, CACNA1A, CACNA2D1, CDH13, CNTNAP2, COX7C, CSMD1, DOK6, DSCAML1, ESR1, FREM1, FUT9, GRIA4, GRK5, HLA-DRA, HTR7, IL1RN, KIAA0040, KLHL29, LRMDA, MAGI2, MRPS21, MYO3B, NALF1, NCOR2, NOS1AP, NOTCH4, OXR1, PCSK2, PIP5K1B, PRDM16, PRPF3, PTPRD, RBFOX1, RORA, RPRD2, SEMA6D, SERINC2, SERPINC1, SKIC2, SLC9B1, SUGCT, TBX19, TCERG1L, TMEM132D, TNXB, USP24
Column: v1.xml-Table_2-OverlappingGene

Paper: PMC5679730
